Gene lists read by software from the paper's tables and supplementary files (Rummagene). Names were converted to human gene symbols, whatever the organism studied; row order is not kept.

Genes (184): AARS2, ABL1, ACAD9, ACADM, ACADS, ACADVL, ACE, ADPRS, AIFM1, AKT1, ALB, APEX1, APOE, APP, ATF4, ATF6, ATM, ATP5F1A, ATP5F1B, BAX, BCL2, BDNF, C1QBP, CALM1, CARS2, CASP3, CASP9, CASQ2, CAT, CAV1, CCL2, COX5A, CP, CPT1A, CPT2, CREB1, CRH, CRP, CXCL8, CYBA, CYBB, CYCS, CYP1A1, CYP1A2, CYP2D6, CYP2E1, CYP3A4, DDIT3, EARS2, EDN1, EIF2AK3, EIF2S1, ELAC2, ERN1, ESR1, FARS2, FASTKD2, FOS, FOXO1, FOXO3, G3BP1, G3BP2, G6PD, GAPDH, GCH1, GFM1, GFM2, GPX1, GSR, GSTM1, GSTP1, GSTT1, GTPBP3, HADHA, HADHB, HBG2, HIF1A, HMOX1, HSF1, HSP90AA1, HSPA1A, HSPA4, HSPA5, HSPA8, HSPB1, ICAM1, IFNG, IL10, IL1B, IL6, INS, JUN, KEAP1, KNG1, LMNA, MAOA, MAOB, MAP3K5, MAPK1, MAPK10, MAPK14, MAPK3, MAPK8, MAPK9, MIPEP, MPO, MRPL44, MRPS22, MSRA, MTFMT, MTO1, MTOR, MTRFR, NARS2, NDUFS4, NFE2L2, NFKB1, NFS1, NOS1, NOS1AP, NOS2, NOS3, NOX4, NPY, NQO1, NR3C1, NUDT1, OGG1, OLR1, OSER1, OSGIN1, OSGIN2, OXSR1, PARK7, PARP1, PINK1, PNPT1, POLR1C, POLRMT, POMC, PON1, PPARG, PPARGC1A, PRDX1, PRDX2, PRDX3, PRDX5, PRDX6, PRKCD, PRKN, PTGS2, QRSL1, RYR1, RYR2, SCN5A, SERP1, SHC1, SIRT1, SLC25A26, SLC6A4, SNCA, SOD1, SOD2, SOD3, STIP1, TARS2, TGFB1, TLR4, TNF, TP53, TRDN, TRMT10C, TSFM, TUFM, TXN, TXN2, TXNRD1, UCP2, VARS2, VCAM1, VEGFA, VWF, XBP1, XDH
Column: medi-104-e46343-s001.xlsx-Sheet1-Supplementary_Table_S1_Oxidative_Stress-related_genes

Paper: PMC12688806
